Gene lists read by software from the paper's tables and supplementary files (Rummagene). Names were converted to human gene symbols, whatever the organism studied; row order is not kept.

Genes (6): PDGFRB COL6A1 COL6A3 THBS2 COL1A1 COL1A2
Column: main.nxml-Table_1-Node; main.nxml-Table_2-Node

Paper: PMC11734054
